Paper: PMC9685672 (part 2 of 4)
Source: Rummagene, which extracts columns of genes from supplementary tables. Genes are given as human symbols even where the study used another organism, and not in the table's order.

Column: Table_6.XLSX-blue-module-gene-genes
Caption: correlation coefficient were merged to obtain 10 modules finally (Figure 3B). As shown in **Supplementary Table 6**  Click here for additional data file
Genes (2424): RIPK3, ITPRIPL2, MIIP, FLOT2, SAP30BP, UCKL1, COPRS, NCDN, POLR2A, ARRDC1, CXCL6, SLC11A1, SPOCK1, NPM3, CEL, KSR1, RTN2, SERINC2, POLD4, GARIN1A, LRRC41, KLHL26, LBX2, NXF1, TET3, OBP2A, ADAM15, MLLT1, NOC2L, DUSP18, CARHSP1, EMC10, RXRB, ADAMTS16, NUAK2, HSF1, LIMK2, TMEM63B, MAP3K10, NCKIPSD, FKBP1A, PRR13, PIP5KL1, ALDH4A1, TESC, FBXL19, HECTD3, LYVE1, CD151, KPTN, MKNK1, DUS3L, FASTK, CARD19, IL38, HCN3, MYO7B, FMNL1, ADISSP, TTLL12, WDR97, HEPH, NPAS1, PRPF40B, PCGF2, FIZ1, SLC27A4, CPO, DPP9, SRM, USP35, ANKRD13D, PPP1CA, ZNF385B, ZC3H10, LILRA3, MYO9B, RANBP10, PDE1B, CSNK1G2, HDGF, TRPC4AP, NAPRT, SNX8, ALAD, NUMBL, AGPAT2, NPFF, SLC35A4, ZNF358, FKRP, ACBD4, CHST14, CD1B, ZNF335, USF2, OGDH, TEP1, LYL1, CPSF1, TEX28, HID1, ULK1, COLGALT1, OS9, ZNF324, FAM3A, NUBP2, EXOSC4, H6PD, GLYR1, C11orf68, SERPINC1, CHRNA10, AGER, KRTAP8-1, CD180, EDEM2, TEX264, OR52K1, GPN2, AMIGO3, SAMD4B, ARFRP1, PPP1R11, DACT2, FBRSL1, ACOX3, VAV2, POU2F2, AP2M1, ATN1, RCVRN, ACP2, PARD6A, CTBP1, CD82, MAOA, ABTB1, CDK16, MAFF, DPRX, PECAM1, C11orf24, STAT5A, GUCD1, OPRL1, PIK3CD, LRRC25, ALDH16A1, HCRTR1, USH1C, MCOLN1, ZNRF1, LARP1, KCNC4, C1RL, SF3A2, HK3, STARD3, USP27X, TBXA2R, CFAP100, MLEC, ATP8B3, CD93, SGTA, CHAF1A, LATS2, EPN1, RING1, TNFAIP2, CNTROB, ROBO3, CERS4, REEP6, MORN5, CENPW, ENTPD6, FZD1, FTSJ1, URM1, ERF, BRSK1, GMPR2, DESI1, TXNRD2, EHD4, LRRC8D, SORD, IPO13, CNNM4, THEMIS2, PCOLCE, PLD2, TIAM1, ECSIT, DCLRE1B, RSPH9, GNPTG, BICDL1, IRF2BPL, SULT4A1, FAAH, NKIRAS2, CBX4, CCDC71L, LILRA6, WWC3, SMG9, POR, KAT8, GPRC5C, HOXB9, CDC42BPB, UNC119, STK32C, MTFR1L, TOMM34, CACNG5, TMPRSS13, MAFB, ZNF592, R3HDM4, ABCA7, LDHD, RBP4, POLD2, CCS, LILRB5, TMEM102, FAM161B, TBC1D10B, LRRC45, NEK8, SCIMP, KAT2A, NAGPA, TNFRSF1A, EFTUD2, TMEM150B, C1QB, MRPS18A, MRI1, CCDC22, ECE1, MLX, RGL2, CDYL2, WFDC1, SLC35A2, SMARCB1, MTF1, MAPK8IP3, COPE, SHMT2, YIF1B, TULP2, CSRP1, MICAL2, TWF2, ACIN1, DRD3, SLC16A5, SNX18, CCDC17, SLC37A2, C2CD2L, HPR, RCN3, MORN1, LAMB3, SDHC, XCR1, PPP1R9B, PRAM1, IGHMBP2, CFAP119, RAB35, ARID1A, ECI1, GFRA2, GJB4, TMEM106A, MMP26, NBEAL2, LDLRAD3, PCYOX1L, DUSP7, DLC1, NRP2, STARD8, CNPY3, CEACAM4, SCRIB, TARBP2, CYTH2, KCTD12, ZFHX3, SIDT2, PWWP2B, ANKRD30A, NLRX1, KCNK13, NINJ2, PCGF1, SYNE3, MEOX1, COQ8B, PTDSS2, PYCR2, MED16, PAX8, YIPF3, GNB3, ASAP1, VIM, ADCYAP1, LGALS9, ORAI3, BCO1, WHRN, PEF1, ENG, VAT1, KCND1, WDR13, ZC3H3, CLK2, TACSTD2, ST8SIA5, SDC3, PPP1R13L, CNTNAP1, PDE6G, PYCR1, OGG1, MTMR3, TMCO6, COTL1, PIK3R6, CSF2RA, ABCG8, ZDHHC3, BMP1, ELMO2, NHLH2, TMT1B, PAK4, TSPAN17, RBMS2, SCARF1, TMEM53, TRABD, MSRA, NEUROD4, ATP13A2, PKLR, CBX8, CDC50B, WNK2, SH2D3C, RAB3D, OCEL1, PTPA, PDLIM7, ITGAX, TSLIG3C, ARRB2, UPK1A, RAPH1, DDIT4L, NR1H3, PTGFRN, ACVRL1, KLF11, LIPT2, BANP, SETDB1, NFE2, SEMA4G, MIER2, MAP3K3, RNF31, DCHS1, KDELR1, OR51A2, ACAA1, IQSEC2, TAGLN, NDST2, MAPK7, GATB, TNFAIP1, VAV1, ZSCAN32, ADAP2, ELAVL4, ID3, MAG, C20orf173, PPFIA1, PDE4A, PACS2, CLDN7, MINK1, ZNF672, GALNS, TET2, HTR2C, NINJ1, CEBPA, TPCN2, TRPV6, TEAD2, LHPP, SLC25A1, TM9SF1, KCNK6, BCKDHA, TEPSIN, ZNF366, ENTREP3, ZNF581, PICK1, ZBTB47, MAST2, APOA2, TMOD4, UBTD1, CEP164, BUD13, DENND1A, FBXW5, UBA1, BCKDK, PPM1H, PCBP3, SHROOM3, THAP4, TMEM129, NRROS, CCL22, P2RY2, LRP1, ZNF213, EN1, FAM194C, PLCB2, ATXN7L1, PGS1, ZNF843, EPHA8, GARIN3, CAPG, FAM168A, BACE1, KLK13, PRKCG, CCDC9, PACSIN2, UBE3B, HP, FBXL18, PLA2G15, GPANK1, INPPL1, CTDSP2, CTDNEP1, MROH1, ARID5A, GSS, TADA2B, ELL, RGS14, LAPTM5, CTDP1, SPHK2, OR10C1, DRAP1, WDR83OS, POC1A, SCNN1A, PADI2, PI4KB, G6PD, GPER1, MBLAC1, BIN3, FAM110A, ZFP92, RFXANK, ZC3H7B, FAM131B, GAPDH, TECPR1, ASCC2, SSNA1, LPCAT3, COMT, PIM2, NISCH, C10orf120, SNAI3, PHF21A, GPRC5A, HAS3, SPATA24, DNAAF5, HCK, TBKBP1, ARHGAP22, LILRB1, TIMM13, ATF7, SAPCD2, PGM5, CYP27A1, ATP6V1E1, FLAD1, GNA11, CRX, AURKB, CHCHD10, HOXD10, CARD6, DCAF12, GIT1, SLC33A2, GAB2, NOTCH1, OR7A5, OR2S2, ACSS2, HELT, CTNS, SHROOM1, GRK2, FZR1, ZNF746, ARAP1, SSUH2, MOCOS, DEAF1, DGAT1, DCTN2, CD68, TM7SF2, SPATA19, MIEN1, HEBP1, CAMK1, GMIP, ADORA2B, ACADVL, BICD2, GM2A, ALKBH5, VPS51, ZBTB7B, EIF4H, GNB1, THBS2, GPBAR1, FLOT1, RPUSD1, PCNX3, PILRA, PHOX2A, OR8S1, TMEM86A, LRRC23, CHST15, TGM2, ZBTB32, FERMT3, GRM1, BORCS6, SSBP4, BANF1, ALKBH7, CHST5, GPSM3, LRWD1, DDX54, ZNF341, CD300LD, PSKH1, ARF3, ALS2CL, ZNF385A, IGSF9B, DNAJC5, MISP, DDB2, PDE2A, FOLR2, PRR12, SENP8, WRNIP1, C21orf58, CPT1A, SIGLEC5, SEMA6B, SH3BGRL3, ASPSCR1, CNIH2, ITGA5, ZNF185, KMT5A, ITGA3, PDAP1, KLHL18, PLPPR2, MTCL2, MAB21L3, ZNF710, LILRA2, SBNO2, MYBPC3, B3GAT3, PKD1, INO80E, TRIM7, TAOK2, ASB2, MAPK3, SYNPO, GAK, SF3B4, DPP3, KLF10, CAV3, TTYH3, DPEP2, RCC2, PRR30, ADRM1, MPP3, ILK, RBM42, ATP1B2, TPRA1, BAIAP2, UNC93B1, KCNJ14, IRF2, HIGD2A, ZC3H18, DNER, PYGB, SLC6A6, ALKBH4, E4F1, AKR7L, SOWAHC, TMEM201, ASB13, SLC24A4, PRRT3, POMGNT1, LRRK1, BCAS1, FSTL3, TMEM38A, CPNE2, TRAM1L1, ZNF414, DNASE2, SIGLEC15, CDKN2B, PROCA1, TAF6L, ABCD1, ST14, BRI3, AFF2, TFF3, TLE3, GALNT16, EIF4EBP1, SHISA4, MED29, PTPN23, ARMC12, KHK, QRFPR, PLTP, WDR24, CRYGA, MUC1, UMOD, CHTF8, NEUROG1, PYM1, SH2B1, ARMC5, HYOU1, STAP2, POLR2E, RPP25L, TAF4, MGAT1, VPS37C, SH3BP2, TXLNA, IL4R, RECQL5, NADK, ADAM19, PPP2R5B, DVL2, MLXIP, STRN4, CHST13, SCAF1, ANPEP, ICAM1, GHDC, NATD1, DLG4, CIART, ACRBP, PFKFB4, TRIM60, PRLHR, SERPINB6, B3GNT9, GUSB, DGKG, ZFYVE19, NMT1, SPHK1, METTL22, DHX58, PPP1R10, ANO8, TKT, ACAD10, MARVELD1, HMGCL, CCDC116, MARCO, EIF1AD, FAM89B, NRL, TLR7, WASF1, AP2A2, SZT2, ITIH1, KATNB1, ATOH8, ACAP3, MPDU1, CD101, ABCF1, MCAT, DAZAP1, TTC7A, CACNA2D4, SLC16A3, VDR, TEX38, DRG2, SPATA2L, PHC2, CSK, LRRC3, PTPRO, HPD, PHPT1, SNX12, CYP2B6, FZD2, ADAP1, TG, MYO1F, MVD, LTBR, RNF123, CEBPB, FOXK2, SPACA6, ITPK1, NAGLU, CPAMD8, CRAT, IL9R, CCDC70, SDSL, JDP2, CES2, SIPA1L3, CSF2RB, PRMT2IP, GAS6, ASF1B, MED24, NOL3, PTK6, C20orf96, ZNF687, ZFPL1, MAP2K2, CES4A, NEU1, IGFLR1, TNRC18, LZTS2, ATP11A, RTN4RL1, HDAC11, ARHGEF11, NAA60, UBE2S, NFKBIE, CUL7, EEFSEC, YPEL3, SLC4A2, RNF166, C1QA, VASP, POLD1, LYPLA2, SPOUT1, MYD88, UBXN11, DPPA5, PRCC, SLC27A5, MTMR11, RPS6KB2, POLDIP3, HOXD11, ERI3, FAM234A, MIDN, SMPD1, WNK4, RUSC1, SLC25A19, MGRN1, UBL7, MAVS, FGR, DAZAP2, SLC48A1, FBXL12, RNF214, DNAJC4, PLEKHM1, SLC19A1, SLC25A44, GRAMD1A, SREBF1, TOR2A, MAN2B1, SNAPC4, NADSYN1, CELF6, LASP1, ZFYVE26, AGXT2, FMN1, UBE2L3, ANKMY1, HECW1, A3GALT2, PLXND1, TMEM94, TRPV4, VGLL4, FBF1, TMEM8B, CHP1, ERCC1, TBC1D13, GRN, PNKD, SERPINF2, UBXN6, PLEKHM2, TMEM51, UBB, TMEM43, BAG6, APP, PRKAB1, INA, TOP3B, GRIPAP1, MVB12A, ANKRD23, MTX1, PCK2, NOD2, DDX49, VPS4A, RBM10, SLC15A3, SMCR8, PRRC2A, STYXL1, CACNG1, SLC27A1, GRM7, GORASP1, PRRG1, TMEM255B, UNKL, OSCAR, GLI1, TIMP2, ASGR2, NDUFA11, ASL, ARHGAP26, PXN, CTSA, NAPSA, GRK6, IFITM2, UBAC1, STK11IP, SDC2, HAAO, SH3GL1, DHX16, SOX7, KLF16, SCAND1, CNTN1, CTBP2, EHMT2, SLC67A1, PREX1, MPEG1, ZNF500, PSMF1, DNAJB12, LIN37, STXBP2, GRIK5, MAD2L2, TRAF7, ARAP3, GBA2, MPZ, FLII, KDM6B, YIF1A, RCOR1, PIK3R2, SLC38A7, RAPGEF4, FUZ, MYCL, TMEM175, MED26, TNIP2, MSANTD1, STK35, GRB2, CTDSP1, C5AR2, TADA3, APBA3, TRIM26, FAM53C, ANKS1A, ZNF668, OTUB1, FSCB, CACNA1D, DRC10, TMEM222, PNPLA1, AP5B1, PEX19, RNF185, BAHD1, HYAL2, PDLIM2, CYBA, ERVV-1, SLC17A9, FGF1, RPUSD3, EEF2, TEX13A, S100A11, SMAD6, GPS1, KCNC3, CDIP1, CACTIN, DCTN3, KCTD21, CASC3, SLCO4A1, IRS1, ZNF526, MGAT3, KRT7, PPP1R12C, CRAMP1, ACE, HEMK1, SECTM1, DLX1, TM9SF4, EVC, ZNF777, ZNF513, TNS1, AHCY, ANKRD45, WIPF2, MAPKAPK3, SMTN, IDUA, GTF3C5, SOX4, BCL3, HDAC10, SEC16A, FGD3, CD300C, KHSRP, CITED4, P3H1, RNF40, GOLGA3, FGD2, DENND4B, CDK10, EVI5L, SPMIP6, FOXJ2, LY6G5C, MYO15B, IRF5, TICAM1, FOSL2, TACR2, DDX39A, CAPN15, AAR2, WDFY4, NFKBIB, ZNF865, HLA-DMA, GPAA1, MX2, MRPL38, BAP1, MCRIP2, ANKRD13B, XRCC3, OXER1, AMPD3, ADAMTSL4, SLC39A3, ARRDC2, PIDD1, IL17RA, IRF2BP2, ELMO3, FBXL15, CTIF, DNM1, PRKD2, IMP4, SYNGR2, WRAP53, RCAN1, SULT1A1, SIRPB2, CTNNBIP1, RIMS3, SLC43A2, SYNDIG1L, TLN1, BEND3, TFE3, APEH, SLC26A6, GRAMD4, FAM221B, BRD4, NACC1, SS18L1, CDC42EP2, SEMA4A, CLN8, PELI3, NDUFS8, GAS7, PPM1M, DMAP1, PPP5C, MIF4GD, AP1B1, EGFL6, NAB2, GTF2H4, ARHGAP4, EPHB4, BEST1, TRMT2A, LDLR, MMP25, SIRT7, OR11A1, ASAP3, VENTX, COQ9, VRK3, PPP1R35, S100A7, POLR2J, CCDC97, INTS9, COX6B2, CENPT, PIGT, LRRFIP1, GALE, TYSND1, ZNF629, DNASE1, AKT1, SPRYD3, RHBDF2, MFAP4, BCAM, ARHGEF10L, YIPF2, NHSL1, TIRAP, SHANK2, FRAT2, RIN1, EDA2R, DHRS11, BTBD2, TUBGCP2, TSC22D4, GBA1, STIP1, CLEC9A, FARSA, WNK1, GOT2, ARL8A, TECPR2, FCGRT, MNT, B3GNT8, GABBR1, ZSWIM8, FAM131A, IGFBP5, SGCG, TBC1D17, SULT1A2, ROGDI, PABPC1L, MYO7A, ARAF, MAN1B1, SNRPA, PNPLA2, AP3D1, ZNF804A, PHF2, KCNIP2, TMEM207, XXYLT1, CLPB, LSP1, NUDT17, CHSY1, GAS2L1, MRPL4, TBC1D9, LRFN1, PEX5L, THAP10, EPS15L1, TNFRSF1B, MTG2, TOMM40L, BCAP31, TRIOBP, MEGF8, PRSS38, TPI1, SIRT6, BAX, RELB, ATP6V0C, NRM, SIRPA, MEFV, LOXL3, IMPDH1, IRAK1, STX3, CRABP2, SUOX, ARHGEF40, RPGRIP1, GPR173, LMNTD2, ELF3, RHOA, CDAN1, DPYSL4, SAMD15, CCHCR1, IRF3, GPR35, WAS, HMOX1, VTN, IKBKG, TMEM268, GGTLC2, TUSC2, ATG9B, FOXH1, SLC6A12, SPATA31G1, FAM124A, PIK3AP1, APBB3, NDRG1, ITPKC, IPPK, RAVER1, GAA, HPS1, CYTH4, CHERP, P2RX4, TMBIM1, DPAGT1, RRP1, PSRC1, TMEM214, ALDH3B1, HTR7, EPHX3, NUCB1, SHKBP1, B3GALT6, TPP1, TMEM88, NTSR1, DNAJC12, CCL8, HLX, PITX3, STARD10, NEK6, PHF23, DPEP3, SPNS1, OR11L1, RILP, TMED1, SLC39A1, FLCN, PPM1F, IL10, CAMKK1, ZMYND19, GGA3, SCRN2, CDK20, MAP7D1, MEX3D, HCFC1, GLMP, ADPRHL1, KREMEN1, SLC12A9, ELK3, CRK, MBD1, CHFR, PLEKHG6, CYP2S1, MED25, NTF4, PAK5, TNFRSF14, SUMO3, EXOC3, ELOVL1, NEURL4, LETM2, KIF1C, TACO1, GYG2, PRRC2B, ATP6AP1, POLE3, AFMID, SLC25A34, IGFL3, CPSF7, ZNF408, PKM, PRL, MOB2, LCN9, CCIN, CDH17, KIFC2, GCKR, GNA15, DUXA, RASAL2, ERGIC3, P3H4, WNT10B, PARVG, RASIP1, NFE2L1, ANKRD34B, DPM2, RGS19, PLEKHO1, CXXC1, REEP4, XKR8, SH3BP4, PFN1, TBC1D2, S100A13, CAMTA2, FCN3, SHANK1, KCTD15, SH2D6, HSPA6, ACTRT2, TP53I11, CBX6, DNASE1L1, SYVN1, ALOX15B, ITGA10, C19orf73, ATP4B, ATG16L2, ACOT8, GTF2F1, LRP5, HMG20B, BCAT2, RNF24, CPT2, MAF1, NSUN7, MEF2D, TBX6, TACC3, CIC, CYB5R3, WASF2, COL4A5, PC, NAALADL1, TLN2, LRRC8E, SMARCA4, LILRB4, EFEMP2, HDAC4, SMARCD3, PLOD1, EFCAB6, HS6ST1, ALOX5, ZMYND15, TFR2, SNX32, DYSF, IFITM10, EML3, GGA1, CYC1, HDAC5, CHMP4B, PIEZO1, PPP1R1A, EFHD2, IFT27, DENND3, SPACDR, GNG4, NEURL3, RUSC2, JAK3, SDF4, TMEM120A, THAP11, WDR91, FOLR3, CHCHD5, BET1L, MCRIP1, SLC38A10, WDR25, CDKN1A, ABHD12, SLC25A37, GKN2, RFX2, CNIH1, ALDH1A2, DDX41, TMEM86B, RALY, CSF3R, TNS3, FSCN2, WWP2, FHDC1, MUCL1, BCORL1, TMEM127, KCTD19, INSR, SMG5, MYC, RHOG, HVCN1, AP4M1, OPA3, SEC61A1, RNASE13, DPYSL2, RGL3, ARHGAP27, PSMD3, QSOX1, NHSL3, FRMD8, FBXL16, TFEB, NCLN, P2RY6, ARNT, KCNN4, CKAP4, ENDOV, CLEC10A, BSG, RNF183, C5AR1, SWI5, USB1, HIP1, IDS, SLC6A7, DOC2A, CLN3, KLF17, AARS2, DOT1L, RUFY4, CEBPE, SUPT5H, KLHDC7B, PTPN18, NCKAP5L, NUDT14, SLC6A15, PIM1, C5orf46, KDM4B, PRR23B, RRBP1, LSM7, LCN15, CSNK1D, CTSK, ELK1, FAM89A, CDC42EP1, SIGLEC16, KCTD17, EXOSC5, PEPD, GLE1, GRB10, METTL26, HM13, CETN2, DGCR2, MYO1C, SPI1, ITGAM, PHLPP1, RAB5B, NXF3, PIGS, RAB40C, CRTC1, LONP1, STUB1, EXOC7, SLC10A3, PTPRT, SH2B2, PPIF, FES, NDOR1, TRIM8, IL6R, TKFC, UBQLN4, PDXK, SEMA4B, BMF, SHISA5, ZNF653, MPV17L2, CHMP1A, SNX33, GALK1, SAXO4, EFNB1, CCDC71, NSDHL, BLOC1S3, SHARPIN, CD4, THEM6, METRNL, DLGAP4, UBASH3B, MRM2, EEF2KMT, PPP2R1A, EPAS1, SSRP1, NOTCH2, ZYX, NPAS3, PCP4L1, NFAM1, ATP13A1, ZDHHC16, ITGA9, AUP1, FCER1G, CLPTM1, ZNF319, DTX4, PLP2, ARRB1, PKN1, TPD52L2, NFYC, MAP2K7, TREM2, GRINA, PTGES, KCTD2, TGM1, PGR, ITGB2, LAMP1, KLHL17, UAP1L1, SYNE4, CD300LB, NCF4, SPINK4, DCTN1, TOP3A, TREML2, PRMT5, TOLLIP, PRMT8, PPARD, ITGB4, BRINP3, COPS7A, ADGRA2, ADAMTS15, ZCCHC24, CD300E, BRD8, SETD1A, PEX11B, B9D2, ZBED3, NT5DC2, MAP1S, TRIM9, PRDM14, KRTAP19-3, TBL1X, CFP, HDAC6, PRKCD, EIF4G1, TPCN1, TRIP6, DCAF15, OR2A14, PPRC1, IQCE, DHX37, CCDC57, ARF1, SOX30, SGCZ, URAD, MOB3B, DEF8, PTBP1, TBL3, PPP1R3B, CNOT3, CLCN7, CLIC1, OLFML2B, DPF2, SUSD6, BOC, MEF2A, CACNB1, C3orf80, IGF2BP2, C14orf93, NECTIN1, DVL3, ITGA7, MED20, PLEKHG2, CLIP2, SNAPC2, CDC42EP4, TMED8, RAB1B, DOK4, SLC25A35, ARHGAP30, SRGAP1, INTS3, PFDN6, MFSD12, XKR7, MARK4, ZDHHC9, SH3RF3, B3GNT3, UPK3A, PHLDB3, ATG4B, GPX6, TRIM28, SOWAHD, CALHM2, ACADS, GPX8, LRIT1, DGKZ, CATSPER1, HGS, FBLN5, AP1M1, PSAPL1, SEMA3B, PRR23E, LIMK1, ZIC3, NECTIN2, SAMD14, ZSWIM3, SF3B2, ASGR1, LAMB2, ATXN7L2, SPRED2, PIGQ, SIRPB1, GNB2, BEST2, ZBTB45, ARMC7, AKT1S1, SLC36A1, ARHGDIA, PLXNB2, ST6GALNAC4, ISL2, TMEM164, SNAI1, DOK1, ZFP36L1, TUB, MED11, PLXNB1, SETD1B, FASN, HACL2, NXPE4, MBD6, RABGGTA, OR52K2, FCGR2B, YBX3, PLXNA2, ELAVL1, STK40, DHX34, M1AP, IKBKE, POLR3H, CIMIP2A, CIDEB, ALKBH6, UPF1, SGSM2, ARFGAP1, PPP4C, FAM20A, CD1A, MLST8, ELOF1, GPATCH3, ACOT11, TELO2, PLEKHO2, CIZ1, PLAC1, SULF2, SCO2, PLBD2, PPP1R27, PPP1R16A, ABHD16A, LILRB2, SPATA2, GMEB2, RANBP3, EPHB6, ANXA11, PCBD1, CC2D1A, TSEN34, PRRG2, CBFA2T3, RNASE7, MTHFR, POMGNT2, VEGFA, ZNF516, NAGA, MPV17, PRR14, NXPE1, PHYKPL, AP1G2, GNAI2, PIP5K1C, TYK2, DBNL, NHSL2, CD37, DZIP1L, DUSP22, TCTA, SIGLEC10, MAMSTR, MANSC1, UBE2J2, ZNF384, KIF3C, CD300LF, CCL21, TRIM27, JMJD4, WDR81, BRD3, S100A9, PLEC, BASP1, KIF18B, TXN2, ANKRD54, NMNAT2, PGAM2, SLC1A5, SPECC1, CSAD, THTPA, KCNH7, INCA1, PRKACG, MDH2, STK36, SH3TC1, RXRG, SERPINA1, ZNF785, MBOAT7, SPIDR, ZNF524, FLRT2, ACD, RNF25, FRS3, ETHE1, PES1, DPF3, PHKA2, HCLS1, RETN, GNMT, IFFO1, STEAP3, DAGLB, MICALL1, ACTMAP, ARMC6, FAM32A, CMIP, PARP6, FHOD1, MLF2, NDST1, DAPK1, WIZ, DDAH2, SNX21, IRX4, FXR2, TMEM80, SLX9, SIGLEC7, ZMIZ1, TMEM150A, ZFP36, TMUB1, FGFR4, CALCR, RNF126, DHX30, FCHO1, MUS81, MNMIP1, SHC1, KLK1, GPR84, IP6K1, PCSK5, KIAA0513, U2AF2, MMP19, BAHCC1, ARHGEF2, GABRA5, RELA, LGALS1, PKMYT1, PRICKLE3, SLC29A3, PYDC1, LCTL, REN, TRIP10, CDK18, MRPS2, FADS1, MIXL1, SCARB1, CLEC5A, KCNH2, C1QC, MGAT4B, STK11, PEX6, GANAB, PPP1R37, KRTCAP3, ZNF385C, INF2, NECAP1, TAF6, GSK3A, TSC2, ZNF79, TCOF1, OPN5, GFRA1, GPR108, SP1, CYP19A1, HOMER2, COASY, PI16, ST3GAL2, VAC14, HOXC10, ERBB4, KLC2, TRIO, VWA7, MOSPD3, TCN2, P2RY1, CDCP1, RNH1, TMUB2, PTPN6, MOB3A, YY1AP1, LRRC47, OR52B2, G6PC3, SH3BP1, HPX, NMB, DOK3, PODNL1, SLC9A5, ARSB, IFITM3, SLC75A1, HK2, AEN, SLC22A13, IFNA21, RNF167, MFN2, CUX1, DACH1, HDAC7, ABHD8, USF1, STAB1, LPAR2, SRF, ADGRE2, PLD3, RMND5B, SPEN, FPGS, LRP10, LRRC4, YWHAG, IRS2, DEF6, STAT6, SLC27A3, CTTNBP2NL, FFAR4, RBM15B, NAXD, GSN, TNFSF8, MID1IP1, TMEM39B, AGPAT3, B3GALT4, NME4, BCL7B, ADCY3, MVP, KLK7, MEN1, PLA2G2F, FAM110B, CSF1R, GALNT2, ANKLE1, STAT3, PITPNM1, CNP, RASSF4, RNF187, CYB561A3, OGFOD2, NDUFS7, PAQR6, SCYL1, NFKB2, PLCB3, SPPL2B, LARP6, SOCS1, CNOT12, SLC28A1, ST6GALNAC2, MAML3, MAN2B2, TCIRG1, DDA1, PTOV1, TIMP1, APEX2, ADCY7, PYCARD, CACNB3, FBXO46, MAFG, HAS2, FCN1, YDJC, PTGES2, MAU2, P2RX1, PGLS, PLK1, UNC13D, LGALS12, MMP17, CCDC142, AOC2, SASH3, PFKL, CLEC11A, TAF10, BATF, TNFRSF10D, PIP4K2B, RUVBL2, ASB10, EPHB2, FUT7, OR10H4, ENHO, INPP5A, PISD, OSR1, NELFB, CEP295NL, ZFYVE1, ABR, CFAP77, DXO, PIGZ, RYR1, RNPEPL1, TBC1D9B, FUT2, RPS6KA4, SHTN1, BMX, CAPN1, DCXR, RFX1, NDUFA13, LMO2, TNK2, SH2B3, ACTN1, EHD1, LY6K, HPS6, SLC9A1, TOR4A, CCER1, INTS1, SNRNP70, NIT1, SLC22A5, PCGF3, DLGAP3, IL1RN, ULK3, CCDC86, XYLT2, CARM1, VPS9D1, NCSTN, EME2, ITIH4, RXRA, KCTD11, ZBTB22, CLPP, ZSWIM4, ZDHHC12, DUSP3, NCOR2, TP53I3, RTN1, SLC68A1, CLASRP, PRKCSH, SSH3, OTUB2, CDK2AP2, SLC46A2, MIB2, NACC2, POLRMT, SIGLEC9, KCNQ1, CENPB, SF3B5, RASGRP4, MYPOP, CDCA3, ENGASE, GTPBP2, DOCK1, PTK2B, NR1H2, GNA12, ELMOD3, ZNF646, ZDHHC1, CHMP6, GMPPA, CAPNS1, EMC9, SGSM3, AIFM3, ANAPC2, NAIF1, MAP3K11, OGFR, MROH6, ISYNA1, YTHDF1, ZP3, RFNG, ADGRD1, AANAT, SH3BP5L, TIMM17B, HMGA1, SLC26A11, ENO3, RREB1, PARP3, GGTLC1, CCDC88B, TTYH2, BCL6, THBD, HRH2, ZDHHC5, DEDD, ATOSB, RNASE3, PPP1R14D, STRADA, ADCY4, LIMD2, CLMB, TRIM46, GLOD5, ACSF3, ERAL1, TPRN, MAP3K12, CANT1, ERCC2, RSPH3, AP1S1, CDCA8, ALG3, FOXP4, ZNF503, RPL18A, CPE, VRTN, GPATCH4, IFT122, SRGAP2, DOK2, STK25, F2RL3, ADAMTS2, GNG13, NPHP4, PAEP, KMT2B, CYB5R2, IER5, LAIR1, CMTM7, KAT5, KIAA0930, CCDC124, IKZF4, POFUT1, SORCS2, KIF17, MRPL2, CDA, MSLN, FURIN, RAI1, ZBTB17, TMEM143, CYB5D2, RAB3A, MAGIX, WNT2B, NPTN, CXCL12, QTGAL, LAMTOR1, AGAP3, PLOD3, PNPO, CAMKK2, ARID3A, RGS11, PNPLA6, EPHB3, FLNA, PVR, C1QTNF6, RBM47, DAP, ABCC3, PARVB, RPS6KA1, OSGIN1, GPR162, MAP6D1, GSTZ1, OSR2, COQ8A, C19orf47, POLL, ABCC6, FAM20C, MGAM, PAN2, SMIM10, GSDMD, RABL6, RAB44, NFIC, PPP1R26, USP49, PADI4, HS1BP3, E2F4, SFXN5, DAGLA, WFS1, CTSZ, OAF, APCDD1, TBC1D24, LMTK1, ABHD2, ARSA, ARL9, PODXL, CTSD, TOM1L2, MAPRE3, MTA1, MEOX2, ITPRIP, NUDT16L1, TMEM79, MIGA2, RPP25, CIMAP1C, ATP6V0B, MAP1LC3A, LCE4A, CITED2, MYO1A, GALR1, OR10A5, MAZ, TMEM205, DPP7, TRPM2, IL17RC, RIN3, MZF1, MXD3, SLC25A6, AK8, TMEM119, PLB1, GDI1, BRAT1, ZNHIT2, ACO2, ARID3B, NFKBIL1, NHLH1, CMTM3, DLX5, FAAP100, SLC2A9, KBTBD12, RITA1, LILRA1, SRC, TANGO2, SQSTM1, PARP10, LZTR1, RNPEP, MMP14, MICAL1, RELT, SHB, CIMAP1B, TOM1, MYOD1, NOX3, MPP2, PLIN3, AMPD2, TRIM3, CDPF1, CHID1, IRF7, WBP2, SIRT2, DBF4B, FEM1A, SCAMP2, MATCAP1, SPINT1, ZNF598, STX5, CUEDC1, E2F2, PSG9, PHKG2, ZDHHC8, PPARG, MBD3, CEACAM19, MORN4, HES1, LHX2, TRIM11, RAB5C, SPR, TTLL4, SLC12A4, NAPA, SUFU, VKORC1, ZBTB48, BMP4, UNC45A, PRKACA, CAP1, TNIP1, RGS12, ZNF575, STK32B, CLDN15, PLPP4, KXD1, GRHPR, PAQR4, SLC46A1, RBCK1, MFGE8, SPINT2, SASH1, UBAP1, HPCAL1, RGL1, CLTB, CORO2A, L3MBTL2, PSMC4, TMEM174, KRTAP12-1, C3orf18, CLEC16A, RRAS, THBS3, VPS18, GDF3, CYP7A1, MTMR14, SLC29A1, MCRS1, EPOR, MYL6B, PTAFR, ZNF362, MARK2, SLC45A4, CXCL16, PPP6R2, PDE6H, C22orf15, PPP1R1C, CFL1, GALNTL6, FKBP15, MAP3K6, SH3GLB2, MAN2A2, CDC34, HAGH, CALCB, AP2A1, SNX17, DLX3, UBE2Q1, C2orf81
